Source: Rummagene, which extracts columns of genes from supplementary tables. Genes are given as human symbols even where the study used another organism, and not in the table's order.

Genes (597): ABI1, ABLIM1, ACTA2, ACTG2, ADAM10, ADAM9, ADAMTS9, ADGRF1, ADSS2, AFDN, AGFG1, AGO2, AGPAT5, AGR3, AHNAK, AKAP12, AKAP13, AKIRIN2, ALCAM, ALDH1A3, ALKAL2, AMOTL2, ANGPT2, ANKLE2, ANKRD11, ANKRD12, ANKRD37, ANXA2, ANXA4, APP, ARCN1, ARG2, ARGLU1, ARHGAP26, ARHGAP29, ARHGAP5, ARL4C, ARL8B, ARLN, ARPC3, ASPH, ATF3, ATP13A3, ATP5F1D, ATP5F1E, ATP5IF1, ATP5MC1, ATP5MC2, ATP5MC3, ATP5ME, ATP5MF, ATP5MG, ATP5MK, ATP5PF, ATP6V1C2, ATRX, ATXN1, B4GALT5, BACH1, BAG3, BAMBI, BASP1, BCAS2, BCL10, BIRC2, BIRC3, BLOC1S1, BOD1L1, BPTF, BRD4, BZW1, C11orf96, C3, C6orf132, CABLES1, CALCRL, CANX, CAPN2, CAST, CCDC174, CCDC186, CCDC47, CCL20, CCN2, CCND1, CD2AP, CD46, CD55, CD9, CDC42, CDC50A, CDCP1, CDH1, CDKN1C, CDV3, CEBPB, CFLAR, CFTR, CHCHD10, CHMP4B, CKS2, CLDN1, CLINT1, CLIP1, CLK1, CLU, CMIP, CNN1, COBL, COX5B, COX6B1, COX6C, COX7A2, COX7B, COX7C, COXFA4, COXFA4L3, CP, CPM, CREBRF, CRK, CRYAB, CSKMT, CSRP1, CST3, CTNNA1, CTNNB1, CTSC, CTTNBP2NL, CUL3, CXCL14, CXCL2, CXCL8, CYBA, CYP1B1, CYTH1, DBI, DDAH2, DDIT3, DDIT4, DDT, DDX17, DDX21, DEFB1, DEK, DENND2C, DES, DHX9, DIAPH1, DNAJB1, DNAJB4, DSG2, DSP, DUSP2, DYNLL1, EDF1, EDN1, EEF1B2, EHF, EIF3A, EIF3K, EIF4G2, ELF1, ELF3, ELK3, ELOB, EMP1, ERO1A, ERRFI1, ESM1, ETS1, ETS2, EXPH5, EZR, F2RL1, FABP5, FAM107B, FAM133B, FAM162A, FAU, FGD6, FGFBP1, FIS1, FOXO3, FTL, G0S2, G3BP1, G3BP2, GADD45A, GALNT3, GAPDH, GCLM, GCNT3, GNG12, GOLGA4, GOLGB1, GPCPD1, GPRC5A, GPX3, GPX4, GRAMD2B, GSPT1, GSTP1, H2AX, H2BC9, H4C3, HDAC9, HECTD1, HERC4, HERPUD1, HIF1A, HINT1, HIVEP2, HLA-A, HLA-B, HLA-C, HMGA1, HMGCS1, HMGN2, HNMT, HNRNPAB, HNRNPK, HOXB5, HSP90AA1, HSP90B1, HSPA1A, HSPA1B, HSPA5, HSPA6, HSPA8, HSPB1, HSPE1, ID1, ID2, ID3, IER3, IER5, IER5L, IFI27, IFIT1, IFITM2, IFNGR1, IGF2BP2, IL18, IL1R1, IL1RN, IL6R, IL6ST, INSIG1, IRF1, ISG15, ITGA2, ITGA6, ITGB8, JAK1, JPT1, KCNK1, KCNK6, KIAA1217, KLF3, KLF6, KPNA4, KRT17, KRT7, KRTAP2-3, KTN1, LAMB3, LAMC2, LAMP2, LAPTM4B, LGALS1, LIF, LMO7, LPIN1, LRATD2, LRRFIP1, LRRFIP2, LUC7L3, LY6K, MACC1, MACF1, MAL2, MAOA, MBP, MDK, MED13L, MET, MGP, MGST1, MGST3, MINDY2, MMP1, MMP7, MRPL18, MSX1, MSX2, MT-ATP8, MT-ND4L, MT-ND6, MT1A, MT1E, MT1F, MT1G, MT1H, MT1M, MT1X, MT2A, MTUS1, MYH9, MYL9, MYLK, MYO5B, MYO6, MYOF, MZT2B, N4BP1, N4BP2L2, NABP1, NCEH1, NCOA4, NDRG1, NDUFA1, NDUFA13, NDUFB11, NDUFB2, NDUFB4, NDUFB8, NDUFS5, NEDD8, NEDD9, NET1, NFAT5, NFE2L2, NFKB1, NFKBIA, NFKBIZ, NIPBL, NOP53, NOP56, NR1D2, NR2C1, NRIP1, NSD3, NUCLEOLIN, OCIAD2, OCLN, OST4, OTUB2, OXSR1, PAEP, PAK2, PARD6B, PCK1, PDCD6IP, PDK4, PFDN5, PHF3, PHPT1, PIGR, PIK3R3, PKN2, PLAAT4, PLAU, PLP2, PMEPA1, PNN, PNPLA8, PODXL, PPDPF, PPP2R2A, PPP4R3A, PPP4R3B, PRDX1, PRDX2, PRDX5, PRP4K, PRPF38B, PRRC2C, PSMD12, PTBP3, PTGDS, PTTG1IP, PUM1, RAB11FIP1, RAB3IP, RAB5A, RAD21, RAI14, RAMP1, RAP2B, RARRES1, RASA2, RASEF, RB1CC1, RBM25, RESF1, REV3L, RGS2, RHOA, RHOF, RHPN2, RIOK3, RNF19A, RNF223, RNPS1, ROMO1, RPAIN, RPL10, RPL10A, RPL11, RPL12, RPL14, RPL18, RPL19, RPL22, RPL23A, RPL24, RPL26, RPL27, RPL27A, RPL28, RPL29, RPL3, RPL30, RPL32, RPL34, RPL35A, RPL36, RPL36A, RPL37, RPL37A, RPL39, RPL41, RPL7A, RPL8, RPS10, RPS11, RPS12, RPS13, RPS14, RPS15, RPS15A, RPS18, RPS19, RPS21, RPS23, RPS24, RPS25, RPS27, RPS27A, RPS27L, RPS29, RPS3, RPS4X, RPS5, RPS6KB1, RPS9, RPSA, RRBP1, RSL1D1, RTN3, RUNX1, S100A10, S100A2, S100A4, SAP18, SCGB1D2, SCGB2A1, SCGB2A2, SDC4, SEC61G, SELE, SELENOK, SELENOM, SELENOW, SEM1, SERF2, SERINC1, SERP1, SERPINB1, SERPINH1, SETD2, SETX, SF3B1, SGK1, SGMS2, SH2D4A, SIRT1, SKIL, SLAIN2, SLC20A2, SLC25A24, SLC25A6, SLC26A2, SLC4A7, SLFN5, SLK, SLPI, SLTM, SMAD2, SMARCA5, SMC5, SMG1, SNX9, SOD1, SOWAHC, SOX4, SPAG9, SPEN, SPP1, SPTBN1, SQSTM1, SRP14, SRRM1, SRRM2, SSR4, STC1, SUCO, SWAP70, SYNE2, TAC1, TACSTD2, TAGLN, TARS1, TAX1BP1, TBC1D15, TBCC, TCEAL9, TEAD1, TES, TGFA, TIPARP, TJP1, TM9SF2, TMEM141, TMEM258, TMF1, TMOD3, TMSB4X, TNFAIP2, TNFAIP3, TNIP1, TOMM7, TOP1, TOR1AIP2, TP53BP2, TPI1, TPM1, TPM2, TPM3, TPM4, TRIB1, TRIM44, TRIP11, TRIP12, TUBA1A, TUBA1B, TUBA4A, TUT7, TXNIP, TXNRD1, U2SURP, UBA52, UBC, UBE2H, UFM1, UGCG, UQCR10, UQCR11, UQCRB, UQCRQ, USP12, USP53, UTP25, VAMP8, VCAN, VCL, VEZF1, VNN1, VPS4B, WAC, WDR43, WEE1, WWC1, WWTR1, XRCC5, YOD1, YWHAE, YWHAH, YWHAZ, ZBTB1, ZFAND2A, ZFAND5, ZNF207, ZNF292, ZNF644, ZNF83
Column: 13578_2021_562_MOESM5_ESM.xlsx-sampleid_AM_EC-vs-AM_EM-all_dif-Table_S4_DEGs_of_AM_EC_vs_AM_EM_epithelial_cells
Caption: the top 10 upregulated genes in the comparison between the two groups (Additional file **5**)  Additional file 5: Table S4. DEGs of AM_EC vs. AM_EM (epithelial cells)

Genes (524): ACSL4, ACTA2, ACTG2, ACTR2, ACTR3, ADAM10, ADAMTS1, ADAMTS4, ADAMTS9, ADAR, ADGRF5, ADGRL4, ADSS2, AFDN, AGO2, AGPAT5, AHR, AHSA1, AKAP12, ALCAM, ANGPT2, ANKLE2, ANKRD11, ANKRD12, ANKRD37, ANXA2, APOE, APP, ARC, ARGLU1, ARHGAP29, ARHGAP5, ARL4C, ARRDC3, ASAP1, ASH1L, ASPH, ATP13A3, ATP1A1, ATP1B3, ATP5MC3, ATP5MG, ATP5PF, ATRX, B4GALT1, BACE2, BACH1, BAG3, BCL10, BCLAF1, BDP1, BIRC2, BIRC3, BMPR2, BNIP3L, BZW1, C1orf21, C1orf56, C6orf62, C7, CACYBP, CALCRL, CANX, CAPN2, CAPRIN1, CAST, CAVIN3, CCDC47, CCND1, CD200, CD46, CD55, CD59, CD81, CD9, CD93, CDC42, CDC50A, CDH1, CDK17, CDV3, CEMIP2, CEP170, CFD, CFLAR, CHMP4B, CIRBP, CKB, CLDN1, CLDN4, CLIC4, CLIP1, CLTC, CMIP, CNN1, CNST, COL14A1, COL15A1, COL1A2, COL4A1, COL6A3, COMMD6, COX6B1, COX6C, COX7C, COXFA4, CRIM1, CRYAB, CSRP1, CTNNA1, CTNNB1, CTSL, CTTNBP2NL, CXCL1, CXCL14, CXCL2, CXCL3, CXCL8, CXCR4, CYP1A1, CYP1B1, DCN, DDAH2, DDX17, DDX3X, DDX6, DENND2C, DES, DHX9, DNAJB1, DSP, DUSP1, DUSP2, DUSP6, DYNLL1, ECE1, EDN1, EDNRB, EIF2S2, EIF3A, EIF4G2, ELF3, ELK3, ELL2, EMP1, EMP3, ENO1, EPAS1, ERBIN, ERO1A, ESM1, ETS1, ETS2, EZR, F2RL1, F2RL3, FABP5, FAU, FLNA, FLNC, FLT1, FNDC3B, FOS, FTL, FXYD1, G3BP1, G3BP2, GADD45G, GASK1B, GCLM, GDI2, GJA1, GLIS3, GLS, GNG12, GOLGA4, GOLGB1, GPRC5A, GSPT1, H4C3, HECTD1, HERC4, HIF1A, HIPK3, HIVEP2, HLA-E, HMGA1, HMGCS1, HMOX1, HNRNPA2B1, HNRNPA3, HNRNPAB, HNRNPH1, HNRNPK, HNRNPR, HNRNPU, HP1BP3, HSP90AA1, HSP90B1, HSPA1A, HSPA1B, HSPA5, HSPA6, HSPA8, HSPB1, HSPB6, HSPE1, ICAM1, ID1, ID2, ID3, IER3, IER5, IER5L, IFNAR1, IFNGR1, IGFBP3, IL1R1, IL33R, IL6ST, INHBA, INSIG1, INSR, IPO7, IQGAP1, ITGA1, ITGA2, ITGA6, ITGAV, ITGB8, ITPRID2, ITPRIPL2, IVNS1ABP, JAG1, JAK1, JUNB, JUND, KCNJ2, KCNMA1, KDM6B, KDR, KITLG, KLF3, KLF5, KLF6, KRT19, KRT7, KTN1, LAMA4, LAMB3, LAMP2, LGALS1, LIF, LMO7, LRPPRC, LRRC75A, LUM, MACF1, MAL2, MAP1B, MAP4K4, MAP4K5, MCTP1, MEDAG, MET, MGP, MMP1, MMP10, MMP7, MRPL18, MSN, MT-ND4L, MT-ND5, MT-ND6, MT1E, MT1G, MT1M, MT1X, MTHFD2, MTUS1, MX1, MYH9, MYL6, MYL9, MYLK, MYO10, MYO6, MZT2B, N4BP1, N4BP2L2, NABP1, NARS1, NCEH1, NCOA7, NDRG1, NDUFA1, NDUFB2, NDUFB8, NDUFS5, NFE2L2, NFKB1, NFKBIZ, NIPBL, NQO1, NRIP1, NRP1, NUCLEOLIN, OAZ1, OCLN, OSER1, OST4, OTUD4, PABPC1, PAEP, PAK2, PARD6B, PARP14, PCP4, PDIA3, PDK4, PDLIM3, PDLIM7, PECAM1, PFDN5, PFKFB3, PHACTR2, PHF3, PI15, PICALM, PIGR, PLAU, PLEKHA1, PLEKHG1, PLK2, PLPP3, PLS3, PLVAP, PNN, PNPLA8, PODXL, PPFIBP1, PPP1CB, PPP1R14A, PPP3CA, PRDX2, PRKAR1A, PRP4K, PRRC2C, PRSS23, PTBP3, PTGDS, PTP4A1, PTPN11, PTPN12, PTPRE, QKI, RAB11FIP1, RAD21, RAD23B, RAI14, RAMP1, RAMP2, RANBP2, RAP1B, RAP2B, RASEF, RB1CC1, RCAN1, RDX, RESF1, RGS5, RHOJ, RIF1, RIMKLB, RIN2, RIOK3, RNF19A, RORA, RPL10, RPL10A, RPL11, RPL12, RPL18, RPL19, RPL24, RPL26, RPL27A, RPL29, RPL3, RPL30, RPL34, RPL35A, RPL36A, RPL37, RPL41, RPL7A, RPL8, RPLP1, RPS10, RPS14, RPS15, RPS15A, RPS18, RPS19, RPS21, RPS23, RPS25, RPS27, RPS3, RPS4X, RPS9, RRBP1, S100A4, S100A6, S1PR1, SAP18, SASH1, SCGB2A1, SDC4, SEC14L1, SELE, SELENOM, SELENOW, SELP, SERBP1, SERF2, SERINC1, SERPINE1, SERTAD1, SET, SETX, SF3B1, SH3BP5, SH3GLB1, SHOC2, SKIL, SLC12A7, SLC4A7, SLC7A11, SLFN5, SLK, SLPI, SMAD1, SMARCA5, SMC5, SMTN, SNX9, SOD1, SOD2, SP100, SPAG9, SPARC, SPEN, SPTBN1, SQSTM1, SRP14, STC1, SWAP70, SYNCRIP, SYNE2, TACSTD2, TAGLN, TARS1, TASOR2, TAX1BP1, TCEAL7, TCEAL9, TCF4, TCIM, TEAD1, TGFB1I1, TGFBR2, THBD, THBS1, TJP1, TM4SF1, TM4SF18, TM9SF3, TMF1, TMOD3, TMSB4X, TNFAIP2, TNFAIP3, TNFRSF12A, TNIP1, TNPO1, TOMM7, TOR1AIP2, TPM1, TPM2, TPM3, TPM4, TPR, TRIM44, TRIP11, TRIP12, TSC22D1, TUBA1A, TXNIP, TXNRD1, UBB, UBC, UBE2H, UBE2S, UBE3A, UBL5, UGCG, UQCRB, USP53, VCAM1, WTAP, WWTR1, XRCC5, XRN2, YES1, YWHAE, YWHAZ, ZEB1, ZFAND2A, ZFAND5, ZNF207, ZNF267, ZNF292, ZNF385D
Column: 13578_2021_562_MOESM3_ESM.xlsx-sampleid_AM_EC-vs-AM_EM-all_dif-Table_S2_DEGs_of_AM_EC_vs_AM_EM_all_cell_types
Caption: gene expression patterns of the AM_EC and AM_EM groups. Compared with the AM_EM group, 5**3**  Additional file 3: Table S2. DEGs of AM_EC vs. AM_EM (all cell types)

Genes (41): ACTA2, ACTG2, CALCRL, CFD, CKB, CNN1, CNST, CSRP1, CXCL14, CXCL2, CXCL8, DES, DUSP1, ELF3, GADD45G, GJA1, HMOX1, HSPE1, LGALS1, MT-ND6, MT1G, MYL9, MYLK, NUCLEOLIN, PAEP, PARP14, PDK4, PTGDS, RAB11FIP1, RAMP1, RGS5, SELE, SYNE2, TACSTD2, TAGLN, TPM1, TPM2, TPM4, TUBA1A, UBC, ZFAND2A
Column: 13578_2021_562_MOESM4_ESM.xlsx-Sheet1-Table_S3_Coexisting_genes_in_Venn
Caption: migration, growth factor binding and negative regulation of apoptotic process (Additional file 1: Figure S**4**)  Additional file 4: Table S3. Coexisting genes in Venn

Paper: PMC7938473
